Source: Rummagene, which extracts columns of genes from supplementary tables. Genes are given as human symbols even where the study used another organism, and not in the table's order.

Genes (9): CXCL8 GAPDH ICAM1 IFNG IL6 NOS3 TF TNF VEGFA
Column: JCMM-23-6308-s002.docx-1-Gene
Caption: and subjects provided written informed consent. Clinical/laboratory parameters of patients are displayed in Table **S1**  Click here for additional data file

Paper: PMC6714224
